Paper: PMC3883981
Gene lists read by software from the paper's tables and supplementary files (Rummagene). Names were converted to human gene symbols, whatever the organism studied; row order is not kept.

Column: v1.xml-Table_1-Unnamed_0; v1.xml-Table_2-Unnamed_0; v1.xml-Table_3-Unnamed_0
Genes (10): CCL2, CCL3, CCL4, CCL5, CXCL10, CXCL9, EGF, HGF, IL6, IL7
